Source: Rummagene, which extracts columns of genes from supplementary tables. Genes are given as human symbols even where the study used another organism, and not in the table's order.

Genes (19): CCL20, CMPK2, COXFA4L3, CXCL1, CXCL10, CXCL11, CXCL2, CXCL3, CXCL6, CXCL8, GBP1, GCH1, ICAM1, IFIH1, IFIT2, IL1B, IL6, OAS1, VCAM1
Column: DataSheet_1.docx-1-Gene_Symbol
Caption: and 5’-TTGGGGTCCAGACAGAGC-3’(Reverse). Forward and reverse primer sequences for mouse gene amplification were indicated in **Supplemental Table 1**  Click here for additional data file

Paper: PMC9576869
